Gene lists read by software from the paper's tables and supplementary files (Rummagene). Names were converted to human gene symbols, whatever the organism studied; row order is not kept.

Genes (3): EXOSC10 EXOSC2 EXOSC9
Column: 41586_2023_6839_MOESM1_ESM.docx-1-Unnamed_0

Paper: PMC10866713
